Paper: PMC6162282 (part 1 of 4)
Gene lists read by software from the paper's tables and supplementary files (Rummagene). Names were converted to human gene symbols, whatever the organism studied; row order is not kept.

Column: 41467_2018_5639_MOESM6_ESM.xlsx-matrix-Unnamed_0; 41467_2018_5639_MOESM8_ESM.xlsx-molecules-Unnamed_3; 41467_2018_5639_MOESM8_ESM.xlsx-molecules_number-Unnamed_3; 41467_2018_5639_MOESM7_ESM.xlsx-molecules-Unnamed_3; 41467_2018_5639_MOESM7_ESM.xlsx-molecules_number-Unnamed_3
Caption: (AR) were the top three candidates (Fig. 1d, Supplementary Fig. 1b–d, and Supplementary Data **4**)  Supplementary Data 3
Genes (60): PCNA, RB1, SNAI2, MAPK8, PARP1, MET, RPS6KA1, YWHAB, BID, EIF4EBP1, DVL3, NFKB1, AR, MAP2K1, MAPK1, MSH6, FASN, RPS6, PDCD4, PECAM1, CDKN1A, STMN1, BRCA2, FOXM1, YWHAZ, MAPK14, SRSF1, SMAD4, SETD2, CAV1, ERBB3, PRKCD, CCND1, BECN1, MTOR, BCL2L11, CASP7, CTNNB1, CHEK1, AKT1, ERBB2, RAF1, RPTOR, BAK1, PIK3CA, FOXO3, EGFR, YAP1, CDH1, BCL2L1, SRC, CCNB1, RICTOR, YWHAE, GAPDH, YBX1, LCK, CDKN1B, PIK3R1, BAD

Column: 41467_2018_5639_MOESM8_ESM.xlsx-data-Unnamed_15
Caption: altered molecular signaling in rapamycin-resistant ELT3-V3R cells (Supplementary Fig. 5g, h, and Supplementary Data **6**)  Supplementary Data 5
Genes (38): MAPK14, MET, CTNNB1, CDKN1B, EIF4EBP1, YWHAZ, YWHAB, RB1, PARP1, EGFR, BRCA2, SRSF1, BCL2L1, BECN1, ERBB2, AKT1, CCND1, BCL2L11, RPTOR, AR, MAPK8, RICTOR, LCK, SRC, FASN, SNAI2, PIK3R1, NFKB1, YWHAE, GAPDH, CDKN1A, PCNA, CAV1, MAPK1, ERBB3, PRKCD, PECAM1, CDH1

Column: 41467_2018_5639_MOESM8_ESM.xlsx-data-Unnamed_16
Caption: altered molecular signaling in rapamycin-resistant ELT3-V3R cells (Supplementary Fig. 5g, h, and Supplementary Data **6**)  Supplementary Data 5
Genes (33): RAF1, AKT1, YAP1, RICTOR, BAD, FASN, MTOR, GAPDH, BCL2L1, CDH1, CDKN1A, PRKCD, CHEK1, BCL2L11, CAV1, CCND1, PCNA, AR, MAP2K1, RPTOR, PIK3CA, PECAM1, CDKN1B, FOXO3, EIF4EBP1, YWHAE, YWHAB, FOXM1, ERBB2, CTNNB1, CCNB1, ERBB3, BRCA2

Column: 41467_2018_5639_MOESM8_ESM.xlsx-data-Unnamed_17
Caption: altered molecular signaling in rapamycin-resistant ELT3-V3R cells (Supplementary Fig. 5g, h, and Supplementary Data **6**)  Supplementary Data 5
Genes (16): ERBB2, MSH6, PCNA, CCNB1, RAF1, YAP1, MTOR, RICTOR, FOXO3, FOXM1, YWHAB, SNAI2, MAPK14, CCND1, BRCA2, FASN

Column: 41467_2018_5639_MOESM8_ESM.xlsx-molecules-Unnamed_22
Caption: altered molecular signaling in rapamycin-resistant ELT3-V3R cells (Supplementary Fig. 5g, h, and Supplementary Data **6**)  Supplementary Data 5
Genes (5): BCL2L1, CDKN1A, MAPK8, CDH1, EIF4EBP1

Column: 41467_2018_5639_MOESM8_ESM.xlsx-molecules-Unnamed_23
Caption: altered molecular signaling in rapamycin-resistant ELT3-V3R cells (Supplementary Fig. 5g, h, and Supplementary Data **6**)  Supplementary Data 5
Genes (8): BCL2L11, MAP2K1, LCK, BCL2L1, GAPDH, FASN, CDKN1B, CDKN1A

Column: 41467_2018_5639_MOESM8_ESM.xlsx-molecules-Unnamed_24
Caption: altered molecular signaling in rapamycin-resistant ELT3-V3R cells (Supplementary Fig. 5g, h, and Supplementary Data **6**)  Supplementary Data 5
Genes (10): FASN, NFKB1, CDKN1A, PECAM1, MAP2K1, FOXO3, BCL2L1, CDH1, GAPDH, MAPK8

Column: 41467_2018_5639_MOESM8_ESM.xlsx-molecules-Unnamed_25
Caption: altered molecular signaling in rapamycin-resistant ELT3-V3R cells (Supplementary Fig. 5g, h, and Supplementary Data **6**)  Supplementary Data 5
Genes (11): MTOR, MAPK14, ERBB3, MAP2K1, NFKB1, MAPK8, EIF4EBP1, BCL2L11, CDH1, RPTOR, FOXO3

Column: 41467_2018_5639_MOESM8_ESM.xlsx-molecules-Unnamed_26
Caption: altered molecular signaling in rapamycin-resistant ELT3-V3R cells (Supplementary Fig. 5g, h, and Supplementary Data **6**)  Supplementary Data 5
Genes (10): PIK3CA, PIK3R1, MTOR, FASN, MAP2K1, PECAM1, MAPK14, BRCA2, RPTOR, ERBB3

Column: 41467_2018_5639_MOESM8_ESM.xlsx-molecules-Unnamed_27
Caption: altered molecular signaling in rapamycin-resistant ELT3-V3R cells (Supplementary Fig. 5g, h, and Supplementary Data **6**)  Supplementary Data 5
Genes (12): BECN1, MAP2K1, BCL2L11, LCK, CDH1, GAPDH, CTNNB1, RAF1, PIK3R1, ERBB3, PECAM1, BRCA2

Column: 41467_2018_5639_MOESM8_ESM.xlsx-molecules-Unnamed_28
Caption: altered molecular signaling in rapamycin-resistant ELT3-V3R cells (Supplementary Fig. 5g, h, and Supplementary Data **6**)  Supplementary Data 5
Genes (13): BECN1, PECAM1, MAP2K1, FOXM1, BRCA2, SRSF1, MTOR, EIF4EBP1, MAPK8, PCNA, RAF1, YWHAZ, CTNNB1

Column: 41467_2018_5639_MOESM8_ESM.xlsx-molecules-Unnamed_29
Caption: altered molecular signaling in rapamycin-resistant ELT3-V3R cells (Supplementary Fig. 5g, h, and Supplementary Data **6**)  Supplementary Data 5
Genes (10): MAP2K1, SRSF1, YWHAZ, PIK3CA, MAPK8, RICTOR, MTOR, MAPK14, BRCA2, RAF1

Column: 41467_2018_5639_MOESM8_ESM.xlsx-molecules-Unnamed_30
Caption: altered molecular signaling in rapamycin-resistant ELT3-V3R cells (Supplementary Fig. 5g, h, and Supplementary Data **6**)  Supplementary Data 5
Genes (10): RAF1, ERBB2, GAPDH, YWHAB, FOXO3, YAP1, MAPK14, RICTOR, MTOR, PCNA

Column: 41467_2018_5639_MOESM8_ESM.xlsx-molecules-Unnamed_31
Caption: altered molecular signaling in rapamycin-resistant ELT3-V3R cells (Supplementary Fig. 5g, h, and Supplementary Data **6**)  Supplementary Data 5
Genes (9): LCK, RAF1, PCNA, YWHAE, ERBB2, PECAM1, GAPDH, YWHAB, PIK3CA

Column: 41467_2018_5639_MOESM8_ESM.xlsx-molecules-Unnamed_32
Caption: altered molecular signaling in rapamycin-resistant ELT3-V3R cells (Supplementary Fig. 5g, h, and Supplementary Data **6**)  Supplementary Data 5
Genes (9): MSH6, CCNB1, PCNA, PIK3CA, RICTOR, FOXM1, YWHAE, GAPDH, BRCA2

Column: 41467_2018_5639_MOESM8_ESM.xlsx-molecules-Unnamed_33
Caption: altered molecular signaling in rapamycin-resistant ELT3-V3R cells (Supplementary Fig. 5g, h, and Supplementary Data **6**)  Supplementary Data 5
Genes (5): RAF1, GAPDH, BRCA2, PECAM1, PIK3R1

Column: 41467_2018_5639_MOESM8_ESM.xlsx-molecules-Unnamed_34
Caption: altered molecular signaling in rapamycin-resistant ELT3-V3R cells (Supplementary Fig. 5g, h, and Supplementary Data **6**)  Supplementary Data 5
Genes (6): MAPK8, RAF1, GAPDH, PIK3R1, PECAM1, FOXO3

Column: 41467_2018_5639_MOESM8_ESM.xlsx-molecules-Unnamed_36
Caption: altered molecular signaling in rapamycin-resistant ELT3-V3R cells (Supplementary Fig. 5g, h, and Supplementary Data **6**)  Supplementary Data 5
Genes (5): YWHAB, FOXO3, BECN1, YWHAE, MAPK14

Column: 41467_2018_5639_MOESM7_ESM.xlsx-data-Unnamed_7; 41467_2018_5639_MOESM7_ESM.xlsx-data-Unnamed_14
Caption: were the top three candidates (Fig. 1d, Supplementary Fig. 1b–d, and Supplementary Data 4, **5**)  Supplementary Data 4
Genes (31): PIK3CA, MTOR, CDH1, ERBB2, MET, AKT1, RAF1, PIK3R1, PRKCD, ERBB3, BCL2L1, CAV1, EGFR, FOXO3, MAPK14, MAPK8, YAP1, CTNNB1, PARP1, CDKN1A, MAP2K1, SMAD4, AR, RB1, YWHAZ, LCK, MAPK1, FOXM1, CCND1, SRC, GAPDH

Column: 41467_2018_5639_MOESM7_ESM.xlsx-data-Unnamed_15
Caption: were the top three candidates (Fig. 1d, Supplementary Fig. 1b–d, and Supplementary Data 4, **5**)  Supplementary Data 4
Genes (56): SRC, YWHAE, RAF1, EGFR, DVL3, FOXO3, CHEK1, MSH6, BCL2L11, BAD, MAP2K1, PIK3CA, ERBB3, YAP1, PARP1, RPTOR, RICTOR, CCNB1, CDH1, MET, FOXM1, EIF4EBP1, CCND1, GAPDH, BECN1, MAPK1, YWHAB, PCNA, AR, PRKCD, CDKN1A, YWHAZ, LCK, BID, FASN, CTNNB1, CASP7, PECAM1, PIK3R1, CDKN1B, MAPK14, BAK1, NFKB1, BRCA2, MAPK8, ERBB2, SRSF1, BCL2L1, AKT1, SMAD4, MTOR, RB1, PDCD4, SNAI2, YBX1, CAV1

Column: 41467_2018_5639_MOESM7_ESM.xlsx-data-Unnamed_16
Caption: were the top three candidates (Fig. 1d, Supplementary Fig. 1b–d, and Supplementary Data 4, **5**)  Supplementary Data 4
Genes (41): BRCA2, YWHAB, PRKCD, YBX1, CDH1, CHEK1, LCK, PIK3R1, PIK3CA, RB1, FOXO3, CDKN1B, YWHAZ, BAK1, CTNNB1, BCL2L1, CCNB1, CASP7, BCL2L11, BID, MTOR, MAPK14, CAV1, ERBB2, PARP1, CDKN1A, MET, RAF1, MAP2K1, RPS6KA1, MAPK1, MSH6, RPTOR, FASN, CCND1, GAPDH, AKT1, AR, MAPK8, FOXM1, PCNA

Column: 41467_2018_5639_MOESM7_ESM.xlsx-data-Unnamed_17
Caption: were the top three candidates (Fig. 1d, Supplementary Fig. 1b–d, and Supplementary Data 4, **5**)  Supplementary Data 4
Genes (22): CCND1, CHEK1, FOXM1, MAPK1, MSH6, RB1, BID, AR, MAPK8, BCL2L11, FOXO3, CCNB1, PCNA, RPS6KA1, CDKN1A, MTOR, YWHAZ, ERBB2, PIK3CA, FASN, CAV1, MET

Column: 41467_2018_5639_MOESM7_ESM.xlsx-data-Unnamed_18
Caption: were the top three candidates (Fig. 1d, Supplementary Fig. 1b–d, and Supplementary Data 4, **5**)  Supplementary Data 4
Genes (9): BCL2L11, CAV1, FOXM1, YWHAZ, MSH6, PIK3CA, CCNB1, CHEK1, PCNA

Column: 41467_2018_5639_MOESM7_ESM.xlsx-molecules-Unnamed_12
Caption: were the top three candidates (Fig. 1d, Supplementary Fig. 1b–d, and Supplementary Data 4, **5**)  Supplementary Data 4
Genes (7): EGFR, PCNA, BCL2L11, FOXM1, FASN, CTNNB1, MSH6

Column: 41467_2018_5639_MOESM7_ESM.xlsx-molecules-Unnamed_13
Caption: were the top three candidates (Fig. 1d, Supplementary Fig. 1b–d, and Supplementary Data 4, **5**)  Supplementary Data 4
Genes (7): EGFR, FOXM1, PCNA, GAPDH, MSH6, FASN, YWHAZ

Column: 41467_2018_5639_MOESM7_ESM.xlsx-molecules-Unnamed_14
Caption: were the top three candidates (Fig. 1d, Supplementary Fig. 1b–d, and Supplementary Data 4, **5**)  Supplementary Data 4
Genes (7): FASN, MAPK8, YWHAZ, EGFR, MSH6, PCNA, GAPDH

Column: 41467_2018_5639_MOESM7_ESM.xlsx-molecules-Unnamed_15
Caption: were the top three candidates (Fig. 1d, Supplementary Fig. 1b–d, and Supplementary Data 4, **5**)  Supplementary Data 4
Genes (8): MET, MSH6, MAPK8, YWHAZ, GAPDH, PIK3CA, FASN, PCNA

Column: 41467_2018_5639_MOESM7_ESM.xlsx-molecules-Unnamed_16
Caption: were the top three candidates (Fig. 1d, Supplementary Fig. 1b–d, and Supplementary Data 4, **5**)  Supplementary Data 4
Genes (11): MAPK8, FOXM1, CCNB1, AR, YWHAZ, PIK3CA, MET, BAD, CDH1, CAV1, CDKN1A

Column: 41467_2018_5639_MOESM7_ESM.xlsx-molecules-Unnamed_17
Caption: were the top three candidates (Fig. 1d, Supplementary Fig. 1b–d, and Supplementary Data 4, **5**)  Supplementary Data 4
Genes (12): PCNA, GAPDH, CDH1, ERBB2, CAV1, MET, BAD, PIK3CA, MAPK14, CCNB1, CDKN1A, AR

Column: 41467_2018_5639_MOESM7_ESM.xlsx-molecules-Unnamed_18
Caption: were the top three candidates (Fig. 1d, Supplementary Fig. 1b–d, and Supplementary Data 4, **5**)  Supplementary Data 4
Genes (12): CAV1, MET, BAD, PIK3CA, ERBB2, CDH1, FOXM1, CDKN1A, MAPK1, AR, MAPK8, CCNB1

Column: 41467_2018_5639_MOESM7_ESM.xlsx-molecules-Unnamed_19
Caption: were the top three candidates (Fig. 1d, Supplementary Fig. 1b–d, and Supplementary Data 4, **5**)  Supplementary Data 4
Genes (11): MAPK1, ERBB2, PCNA, PIK3CA, MET, AR, CCNB1, FOXM1, BAD, CDH1, CDKN1A

Column: 41467_2018_5639_MOESM7_ESM.xlsx-molecules-Unnamed_20
Caption: were the top three candidates (Fig. 1d, Supplementary Fig. 1b–d, and Supplementary Data 4, **5**)  Supplementary Data 4
Genes (9): PCNA, MAPK1, BAD, RB1, AR, CCNB1, CDH1, ERBB2, CDKN1A

Column: 41467_2018_5639_MOESM7_ESM.xlsx-molecules-Unnamed_21
Caption: were the top three candidates (Fig. 1d, Supplementary Fig. 1b–d, and Supplementary Data 4, **5**)  Supplementary Data 4
Genes (7): PCNA, RB1, FOXO3, AKT1, MAPK1, CDH1, ERBB2

Column: 41467_2018_5639_MOESM7_ESM.xlsx-molecules-Unnamed_22
Caption: were the top three candidates (Fig. 1d, Supplementary Fig. 1b–d, and Supplementary Data 4, **5**)  Supplementary Data 4
Genes (11): AR, PCNA, EIF4EBP1, RB1, CCNB1, AKT1, FOXO3, CDKN1A, BCL2L1, BCL2L11, MAPK1

Column: 41467_2018_5639_MOESM7_ESM.xlsx-molecules-Unnamed_23
Caption: were the top three candidates (Fig. 1d, Supplementary Fig. 1b–d, and Supplementary Data 4, **5**)  Supplementary Data 4
Genes (12): AKT1, BCL2L11, BCL2L1, PIK3CA, CAV1, CCNB1, FOXO3, RB1, PCNA, AR, CDKN1A, ERBB2

Column: 41467_2018_5639_MOESM7_ESM.xlsx-molecules-Unnamed_24
Caption: were the top three candidates (Fig. 1d, Supplementary Fig. 1b–d, and Supplementary Data 4, **5**)  Supplementary Data 4
Genes (10): FOXO3, FOXM1, CAV1, BCL2L1, ERBB2, CCND1, MAPK1, BCL2L11, AKT1, RB1

Column: 41467_2018_5639_MOESM7_ESM.xlsx-molecules-Unnamed_25
Caption: were the top three candidates (Fig. 1d, Supplementary Fig. 1b–d, and Supplementary Data 4, **5**)  Supplementary Data 4
Genes (12): FOXM1, PIK3CA, MAPK1, YWHAZ, CCND1, BCL2L11, BCL2L1, FOXO3, CAV1, PCNA, GAPDH, AKT1

Column: 41467_2018_5639_MOESM7_ESM.xlsx-molecules-Unnamed_26
Caption: were the top three candidates (Fig. 1d, Supplementary Fig. 1b–d, and Supplementary Data 4, **5**)  Supplementary Data 4
Genes (12): RB1, PCNA, FOXM1, CAV1, GAPDH, BCL2L11, PIK3CA, BCL2L1, YWHAZ, MET, CHEK1, CCND1

Column: 41467_2018_5639_MOESM7_ESM.xlsx-molecules-Unnamed_27
Caption: were the top three candidates (Fig. 1d, Supplementary Fig. 1b–d, and Supplementary Data 4, **5**)  Supplementary Data 4
Genes (14): CCND1, BRCA2, LCK, PIK3CA, MSH6, FOXO3, AKT1, CTNNB1, CAV1, RB1, FOXM1, CDKN1B, GAPDH, YWHAZ

Column: 41467_2018_5639_MOESM7_ESM.xlsx-molecules-Unnamed_28
Caption: were the top three candidates (Fig. 1d, Supplementary Fig. 1b–d, and Supplementary Data 4, **5**)  Supplementary Data 4
Genes (15): CDKN1B, CTNNB1, CHEK1, CCNB1, AKT1, BCL2L1, CCND1, YWHAZ, GAPDH, FOXO3, FOXM1, MET, CDKN1A, CAV1, BCL2L11

Column: 41467_2018_5639_MOESM7_ESM.xlsx-molecules-Unnamed_29
Caption: were the top three candidates (Fig. 1d, Supplementary Fig. 1b–d, and Supplementary Data 4, **5**)  Supplementary Data 4
Genes (13): BCL2L1, MAPK1, BCL2L11, PIK3CA, LCK, PRKCD, GAPDH, CHEK1, YWHAZ, MET, MSH6, CAV1, BRCA2

Column: 41467_2018_5639_MOESM7_ESM.xlsx-molecules-Unnamed_30
Caption: were the top three candidates (Fig. 1d, Supplementary Fig. 1b–d, and Supplementary Data 4, **5**)  Supplementary Data 4
Genes (11): CAV1, CHEK1, CCNB1, BRCA2, CCND1, FOXM1, LCK, PIK3CA, MET, CDKN1A, MSH6

Column: 41467_2018_5639_MOESM7_ESM.xlsx-molecules-Unnamed_31
Caption: were the top three candidates (Fig. 1d, Supplementary Fig. 1b–d, and Supplementary Data 4, **5**)  Supplementary Data 4
Genes (12): FOXM1, CDH1, CDKN1B, BCL2L11, CHEK1, BRCA2, MET, MSH6, BAK1, MAPK1, PRKCD, CCND1

Column: 41467_2018_5639_MOESM7_ESM.xlsx-molecules-Unnamed_32
Caption: were the top three candidates (Fig. 1d, Supplementary Fig. 1b–d, and Supplementary Data 4, **5**)  Supplementary Data 4
Genes (13): CDKN1A, YWHAZ, CTNNB1, CAV1, CHEK1, MSH6, CCNB1, BID, BCL2L11, BRCA2, GAPDH, PIK3CA, BCL2L1

Column: 41467_2018_5639_MOESM7_ESM.xlsx-molecules-Unnamed_33
Caption: were the top three candidates (Fig. 1d, Supplementary Fig. 1b–d, and Supplementary Data 4, **5**)  Supplementary Data 4
Genes (15): CAV1, BCL2L11, BAK1, CDKN1A, BRCA2, MET, ERBB2, CCNB1, GAPDH, MSH6, MAPK1, YWHAZ, CCND1, CHEK1, CDKN1B

Column: 41467_2018_5639_MOESM7_ESM.xlsx-molecules-Unnamed_34
Caption: were the top three candidates (Fig. 1d, Supplementary Fig. 1b–d, and Supplementary Data 4, **5**)  Supplementary Data 4
Genes (15): CAV1, CTNNB1, PIK3CA, MAPK1, BCL2L1, PRKCD, CHEK1, AKT1, FOXM1, CDKN1A, BCL2L11, BID, ERBB2, MET, CCNB1

Column: 41467_2018_5639_MOESM7_ESM.xlsx-molecules-Unnamed_35
Caption: were the top three candidates (Fig. 1d, Supplementary Fig. 1b–d, and Supplementary Data 4, **5**)  Supplementary Data 4
Genes (10): PIK3CA, FOXO3, BAK1, BCL2L11, EGFR, MSH6, MAPK1, BRCA2, CCND1, RB1

Column: 41467_2018_5639_MOESM7_ESM.xlsx-molecules-Unnamed_36
Caption: were the top three candidates (Fig. 1d, Supplementary Fig. 1b–d, and Supplementary Data 4, **5**)  Supplementary Data 4
Genes (13): CHEK1, PIK3CA, CDH1, CDKN1A, BID, FASN, BAK1, CCND1, BCL2L11, ERBB2, CCNB1, MSH6, AKT1

Column: 41467_2018_5639_MOESM7_ESM.xlsx-molecules-Unnamed_37
Caption: were the top three candidates (Fig. 1d, Supplementary Fig. 1b–d, and Supplementary Data 4, **5**)  Supplementary Data 4
Genes (12): PCNA, CCND1, BAK1, CASP7, BCL2L11, ERBB2, CHEK1, CDKN1B, CTNNB1, GAPDH, BID, CDKN1A

Column: 41467_2018_5639_MOESM7_ESM.xlsx-molecules-Unnamed_38
Caption: were the top three candidates (Fig. 1d, Supplementary Fig. 1b–d, and Supplementary Data 4, **5**)  Supplementary Data 4
Genes (14): CDKN1A, MAPK8, FOXM1, CTNNB1, CASP7, BID, CCNB1, CCND1, ERBB2, CDH1, MAPK14, YWHAZ, CHEK1, CAV1

Column: 41467_2018_5639_MOESM7_ESM.xlsx-molecules-Unnamed_39
Caption: were the top three candidates (Fig. 1d, Supplementary Fig. 1b–d, and Supplementary Data 4, **5**)  Supplementary Data 4
Genes (13): MSH6, CDH1, CCND1, MAPK8, MAPK1, RB1, ERBB2, CTNNB1, FOXO3, PCNA, PARP1, EGFR, YWHAZ

Column: 41467_2018_5639_MOESM7_ESM.xlsx-molecules-Unnamed_40
Caption: were the top three candidates (Fig. 1d, Supplementary Fig. 1b–d, and Supplementary Data 4, **5**)  Supplementary Data 4
Genes (11): CCNB1, CCND1, MSH6, RAF1, FASN, FOXM1, PARP1, CTNNB1, CDKN1A, PCNA, PIK3CA

Column: 41467_2018_5639_MOESM7_ESM.xlsx-molecules-Unnamed_41
Caption: were the top three candidates (Fig. 1d, Supplementary Fig. 1b–d, and Supplementary Data 4, **5**)  Supplementary Data 4
Genes (8): ERBB2, EGFR, BCL2L11, BAK1, PCNA, RB1, GAPDH, RAF1

Column: 41467_2018_5639_MOESM7_ESM.xlsx-molecules-Unnamed_42
Caption: were the top three candidates (Fig. 1d, Supplementary Fig. 1b–d, and Supplementary Data 4, **5**)  Supplementary Data 4
Genes (13): BID, YWHAZ, BAD, CTNNB1, MAPK1, RB1, CCND1, MAPK14, CHEK1, FOXM1, AR, FOXO3, FASN

Column: 41467_2018_5639_MOESM7_ESM.xlsx-molecules-Unnamed_43
Caption: were the top three candidates (Fig. 1d, Supplementary Fig. 1b–d, and Supplementary Data 4, **5**)  Supplementary Data 4
Genes (9): FASN, CCND1, MAPK14, YWHAZ, MSH6, FOXM1, BCL2L11, BAD, EGFR

Column: 41467_2018_5639_MOESM7_ESM.xlsx-molecules-Unnamed_44
Caption: were the top three candidates (Fig. 1d, Supplementary Fig. 1b–d, and Supplementary Data 4, **5**)  Supplementary Data 4
Genes (10): FOXO3, FASN, PCNA, MSH6, YWHAZ, CDH1, ERBB2, BAK1, CASP7, GAPDH

Column: 41467_2018_5639_MOESM7_ESM.xlsx-molecules-Unnamed_45
Caption: were the top three candidates (Fig. 1d, Supplementary Fig. 1b–d, and Supplementary Data 4, **5**)  Supplementary Data 4
Genes (13): ERBB2, FOXO3, RB1, CTNNB1, CASP7, GAPDH, BECN1, MSH6, CCNB1, CDH1, MET, PIK3CA, AKT1

Column: 41467_2018_5639_MOESM7_ESM.xlsx-molecules-Unnamed_46
Caption: were the top three candidates (Fig. 1d, Supplementary Fig. 1b–d, and Supplementary Data 4, **5**)  Supplementary Data 4
Genes (12): MAPK1, CAV1, AR, CCNB1, BAK1, MAPK14, CDKN1B, CDKN1A, BECN1, CCND1, YWHAZ, EGFR

Column: 41467_2018_5639_MOESM7_ESM.xlsx-molecules-Unnamed_47
Caption: were the top three candidates (Fig. 1d, Supplementary Fig. 1b–d, and Supplementary Data 4, **5**)  Supplementary Data 4
Genes (13): CCNB1, FOXM1, CAV1, EGFR, CDKN1A, MTOR, YWHAZ, MAPK14, CHEK1, BCL2L11, RB1, ERBB2, MAPK1

Column: 41467_2018_5639_MOESM7_ESM.xlsx-molecules-Unnamed_48
Caption: were the top three candidates (Fig. 1d, Supplementary Fig. 1b–d, and Supplementary Data 4, **5**)  Supplementary Data 4
Genes (13): FASN, MET, AKT1, FOXO3, MSH6, RB1, LCK, YWHAZ, MAPK1, CDKN1B, CASP7, FOXM1, PIK3CA

Column: 41467_2018_5639_MOESM7_ESM.xlsx-molecules-Unnamed_49
Caption: were the top three candidates (Fig. 1d, Supplementary Fig. 1b–d, and Supplementary Data 4, **5**)  Supplementary Data 4
Genes (16): GAPDH, CAV1, CDH1, PCNA, CCNB1, AKT1, MAPK8, FOXO3, ERBB2, BCL2L11, MSH6, SRC, CTNNB1, PIK3CA, AR, CDKN1B

Column: 41467_2018_5639_MOESM7_ESM.xlsx-molecules-Unnamed_50
Caption: were the top three candidates (Fig. 1d, Supplementary Fig. 1b–d, and Supplementary Data 4, **5**)  Supplementary Data 4
Genes (13): MAP2K1, CHEK1, FOXO3, CCND1, PCNA, BCL2L11, CCNB1, GAPDH, CAV1, CDKN1A, BAK1, EGFR, SRC

Column: 41467_2018_5639_MOESM7_ESM.xlsx-molecules-Unnamed_51
Caption: were the top three candidates (Fig. 1d, Supplementary Fig. 1b–d, and Supplementary Data 4, **5**)  Supplementary Data 4
Genes (13): RB1, CDH1, YBX1, BID, PCNA, MAP2K1, PIK3CA, MAPK1, ERBB2, MAPK14, CHEK1, CCNB1, PDCD4

Column: 41467_2018_5639_MOESM7_ESM.xlsx-molecules-Unnamed_52
Caption: were the top three candidates (Fig. 1d, Supplementary Fig. 1b–d, and Supplementary Data 4, **5**)  Supplementary Data 4
Genes (14): CCND1, MTOR, FOXM1, CAV1, RB1, CDH1, PIK3CA, ERBB2, AR, CCNB1, YWHAZ, MAPK1, CDKN1B, CDKN1A

Column: 41467_2018_5639_MOESM7_ESM.xlsx-molecules-Unnamed_53
Caption: were the top three candidates (Fig. 1d, Supplementary Fig. 1b–d, and Supplementary Data 4, **5**)  Supplementary Data 4
Genes (12): EGFR, CTNNB1, MSH6, MAPK1, PIK3R1, CDKN1A, FOXM1, CAV1, BCL2L11, ERBB2, BAK1, PIK3CA

Column: 41467_2018_5639_MOESM7_ESM.xlsx-molecules-Unnamed_54
Caption: were the top three candidates (Fig. 1d, Supplementary Fig. 1b–d, and Supplementary Data 4, **5**)  Supplementary Data 4
Genes (10): PCNA, YWHAZ, YAP1, RB1, CHEK1, CDKN1B, BID, FASN, EGFR, FOXM1

Column: 41467_2018_5639_MOESM7_ESM.xlsx-molecules-Unnamed_55
Caption: were the top three candidates (Fig. 1d, Supplementary Fig. 1b–d, and Supplementary Data 4, **5**)  Supplementary Data 4
Genes (11): ERBB2, FOXO3, EIF4EBP1, RB1, MSH6, BCL2L11, CTNNB1, CCND1, YWHAB, ERBB3, AKT1

Column: 41467_2018_5639_MOESM7_ESM.xlsx-molecules-Unnamed_56
Caption: were the top three candidates (Fig. 1d, Supplementary Fig. 1b–d, and Supplementary Data 4, **5**)  Supplementary Data 4
Genes (9): ERBB3, CTNNB1, MAPK1, PCNA, FOXM1, AR, CDKN1B, EGFR, MAP2K1

Column: 41467_2018_5639_MOESM7_ESM.xlsx-molecules-Unnamed_57
Caption: were the top three candidates (Fig. 1d, Supplementary Fig. 1b–d, and Supplementary Data 4, **5**)  Supplementary Data 4
Genes (13): MSH6, PCNA, CDKN1A, FASN, CCND1, RB1, EGFR, BCL2L11, MTOR, CHEK1, YWHAZ, CCNB1, MAP2K1

Column: 41467_2018_5639_MOESM7_ESM.xlsx-molecules-Unnamed_58
Caption: were the top three candidates (Fig. 1d, Supplementary Fig. 1b–d, and Supplementary Data 4, **5**)  Supplementary Data 4
Genes (16): AR, RPTOR, PIK3CA, MAPK1, AKT1, ERBB2, FASN, MSH6, MTOR, PCNA, YWHAZ, MAP2K1, FOXO3, BCL2L1, PIK3R1, GAPDH

Column: 41467_2018_5639_MOESM7_ESM.xlsx-molecules-Unnamed_59
Caption: were the top three candidates (Fig. 1d, Supplementary Fig. 1b–d, and Supplementary Data 4, **5**)  Supplementary Data 4
Genes (18): FOXM1, PCNA, BID, PIK3R1, YBX1, CHEK1, PIK3CA, BCL2L11, GAPDH, MTOR, PDCD4, AKT1, YWHAZ, LCK, SRC, YAP1, EGFR, FOXO3

Column: 41467_2018_5639_MOESM7_ESM.xlsx-molecules-Unnamed_60
Caption: were the top three candidates (Fig. 1d, Supplementary Fig. 1b–d, and Supplementary Data 4, **5**)  Supplementary Data 4
Genes (18): RB1, PIK3R1, FOXO3, ERBB2, FOXM1, YWHAZ, MAPK14, FASN, CDKN1B, CDH1, YAP1, PIK3CA, LCK, MSH6, CTNNB1, AKT1, CCNB1, BCL2L11

Column: 41467_2018_5639_MOESM7_ESM.xlsx-molecules-Unnamed_61
Caption: were the top three candidates (Fig. 1d, Supplementary Fig. 1b–d, and Supplementary Data 4, **5**)  Supplementary Data 4
Genes (14): PCNA, CHEK1, YWHAZ, CDKN1A, CDH1, AKT1, MTOR, MAPK14, EIF4EBP1, CAV1, CCND1, RPTOR, MSH6, FOXO3

Column: 41467_2018_5639_MOESM7_ESM.xlsx-molecules-Unnamed_62
Caption: were the top three candidates (Fig. 1d, Supplementary Fig. 1b–d, and Supplementary Data 4, **5**)  Supplementary Data 4
Genes (15): FOXM1, CHEK1, CAV1, CDH1, YAP1, MET, MAPK1, ERBB3, ERBB2, CDKN1B, CASP7, RB1, CCNB1, FOXO3, PIK3CA

Column: 41467_2018_5639_MOESM7_ESM.xlsx-molecules-Unnamed_63
Caption: were the top three candidates (Fig. 1d, Supplementary Fig. 1b–d, and Supplementary Data 4, **5**)  Supplementary Data 4
Genes (16): CCND1, MSH6, MAPK8, CAV1, RPTOR, PRKCD, RPS6KA1, EIF4EBP1, FOXO3, CDKN1A, MAP2K1, AR, CDKN1B, MAPK1, CDH1, CHEK1

Column: 41467_2018_5639_MOESM7_ESM.xlsx-molecules-Unnamed_64
Caption: were the top three candidates (Fig. 1d, Supplementary Fig. 1b–d, and Supplementary Data 4, **5**)  Supplementary Data 4
Genes (12): PCNA, ERBB3, SRC, RB1, CCNB1, ERBB2, BCL2L11, CDH1, CDKN1B, MET, CTNNB1, CDKN1A

Column: 41467_2018_5639_MOESM7_ESM.xlsx-molecules-Unnamed_65
Caption: were the top three candidates (Fig. 1d, Supplementary Fig. 1b–d, and Supplementary Data 4, **5**)  Supplementary Data 4
Genes (12): CDKN1A, CCND1, CAV1, ERBB2, BCL2L11, RB1, CTNNB1, BCL2L1, AKT1, CCNB1, CHEK1, EGFR

Column: 41467_2018_5639_MOESM7_ESM.xlsx-molecules-Unnamed_66
Caption: were the top three candidates (Fig. 1d, Supplementary Fig. 1b–d, and Supplementary Data 4, **5**)  Supplementary Data 4
Genes (14): EGFR, PIK3CA, CDKN1B, YWHAZ, ERBB2, CAV1, CDKN1A, MAPK1, FOXO3, PCNA, MAP2K1, AR, FOXM1, FASN

Column: 41467_2018_5639_MOESM7_ESM.xlsx-molecules-Unnamed_67
Caption: were the top three candidates (Fig. 1d, Supplementary Fig. 1b–d, and Supplementary Data 4, **5**)  Supplementary Data 4
Genes (10): PCNA, FOXM1, CCNB1, BCL2L11, MTOR, ERBB3, MAP2K1, BCL2L1, YWHAZ, CTNNB1

Column: 41467_2018_5639_MOESM7_ESM.xlsx-molecules-Unnamed_68
Caption: were the top three candidates (Fig. 1d, Supplementary Fig. 1b–d, and Supplementary Data 4, **5**)  Supplementary Data 4
Genes (13): CDKN1A, PCNA, CAV1, PIK3R1, SRC, RB1, CDKN1B, MSH6, PIK3CA, AKT1, FOXO3, FOXM1, MAP2K1

Column: 41467_2018_5639_MOESM7_ESM.xlsx-molecules-Unnamed_69
Caption: were the top three candidates (Fig. 1d, Supplementary Fig. 1b–d, and Supplementary Data 4, **5**)  Supplementary Data 4
Genes (13): BCL2L11, MTOR, MAPK1, MSH6, CHEK1, YWHAZ, BCL2L1, BID, EGFR, FOXM1, PCNA, RPTOR, CCND1

Column: 41467_2018_5639_MOESM7_ESM.xlsx-molecules-Unnamed_70
Caption: were the top three candidates (Fig. 1d, Supplementary Fig. 1b–d, and Supplementary Data 4, **5**)  Supplementary Data 4
Genes (12): FOXO3, YAP1, MAPK8, CASP7, FOXM1, CAV1, PIK3CA, AKT1, PIK3R1, ERBB2, RB1, CDKN1B

Column: 41467_2018_5639_MOESM7_ESM.xlsx-molecules-Unnamed_71
Caption: were the top three candidates (Fig. 1d, Supplementary Fig. 1b–d, and Supplementary Data 4, **5**)  Supplementary Data 4
Genes (12): FOXM1, CCND1, AR, MET, PCNA, MAP2K1, MAPK1, CHEK1, EIF4EBP1, MSH6, YAP1, MAPK14

Column: 41467_2018_5639_MOESM7_ESM.xlsx-molecules-Unnamed_72
Caption: were the top three candidates (Fig. 1d, Supplementary Fig. 1b–d, and Supplementary Data 4, **5**)  Supplementary Data 4
Genes (15): PARP1, RPS6KA1, ERBB3, YWHAZ, CCNB1, FOXO3, AKT1, BCL2L11, MTOR, CDKN1A, ERBB2, PDCD4, BCL2L1, GAPDH, EGFR

Column: 41467_2018_5639_MOESM7_ESM.xlsx-molecules-Unnamed_73
Caption: were the top three candidates (Fig. 1d, Supplementary Fig. 1b–d, and Supplementary Data 4, **5**)  Supplementary Data 4
Genes (13): RAF1, BID, PIK3R1, AR, CCND1, MSH6, YWHAZ, FASN, EIF4EBP1, CHEK1, CAV1, MAPK1, PIK3CA

Column: 41467_2018_5639_MOESM7_ESM.xlsx-molecules-Unnamed_74
Caption: were the top three candidates (Fig. 1d, Supplementary Fig. 1b–d, and Supplementary Data 4, **5**)  Supplementary Data 4
Genes (15): FOXO3, CDKN1B, EGFR, AKT1, RPTOR, MSH6, CCND1, MAPK8, CCNB1, MET, CHEK1, RB1, CTNNB1, BCL2L11, FOXM1

Column: 41467_2018_5639_MOESM7_ESM.xlsx-molecules-Unnamed_75
Caption: were the top three candidates (Fig. 1d, Supplementary Fig. 1b–d, and Supplementary Data 4, **5**)  Supplementary Data 4
Genes (15): EGFR, YAP1, AKT1, BCL2L11, RB1, CDKN1B, PARP1, AR, PIK3CA, PRKCD, CAV1, CCNB1, CDKN1A, SRC, PCNA

Column: 41467_2018_5639_MOESM7_ESM.xlsx-molecules-Unnamed_76
Caption: were the top three candidates (Fig. 1d, Supplementary Fig. 1b–d, and Supplementary Data 4, **5**)  Supplementary Data 4
Genes (14): ERBB2, BCL2L11, MAP2K1, EIF4EBP1, CCND1, MET, CCNB1, FOXM1, BID, CHEK1, SRC, CTNNB1, MSH6, RB1

Column: 41467_2018_5639_MOESM7_ESM.xlsx-molecules-Unnamed_77
Caption: were the top three candidates (Fig. 1d, Supplementary Fig. 1b–d, and Supplementary Data 4, **5**)  Supplementary Data 4
Genes (11): ERBB3, MAPK1, PARP1, BCL2L1, GAPDH, FOXO3, CCNB1, CTNNB1, BCL2L11, CDKN1B, CDKN1A

Column: 41467_2018_5639_MOESM7_ESM.xlsx-molecules-Unnamed_78
Caption: were the top three candidates (Fig. 1d, Supplementary Fig. 1b–d, and Supplementary Data 4, **5**)  Supplementary Data 4
Genes (13): CASP7, CDKN1A, RAF1, PCNA, FOXO3, RB1, CHEK1, MET, ERBB2, YWHAZ, FOXM1, YBX1, PDCD4

Column: 41467_2018_5639_MOESM7_ESM.xlsx-molecules-Unnamed_79
Caption: were the top three candidates (Fig. 1d, Supplementary Fig. 1b–d, and Supplementary Data 4, **5**)  Supplementary Data 4
Genes (12): FOXM1, FOXO3, RAF1, CDH1, YWHAZ, CCNB1, SRC, CCND1, AKT1, MSH6, SMAD4, ERBB2

Column: 41467_2018_5639_MOESM7_ESM.xlsx-molecules-Unnamed_80
Caption: were the top three candidates (Fig. 1d, Supplementary Fig. 1b–d, and Supplementary Data 4, **5**)  Supplementary Data 4
Genes (14): YBX1, MAPK8, FOXO3, MAPK1, PCNA, CDKN1A, AR, YWHAZ, BID, BCL2L1, GAPDH, PIK3CA, CAV1, CHEK1

Column: 41467_2018_5639_MOESM7_ESM.xlsx-molecules-Unnamed_81
Caption: were the top three candidates (Fig. 1d, Supplementary Fig. 1b–d, and Supplementary Data 4, **5**)  Supplementary Data 4
Genes (12): BCL2L1, RB1, CCNB1, EGFR, PCNA, BCL2L11, CDH1, ERBB2, CDKN1A, AKT1, MAPK8, CDKN1B

Column: 41467_2018_5639_MOESM7_ESM.xlsx-molecules-Unnamed_82
Caption: were the top three candidates (Fig. 1d, Supplementary Fig. 1b–d, and Supplementary Data 4, **5**)  Supplementary Data 4
Genes (11): EGFR, PIK3CA, BCL2L1, BCL2L11, RB1, AKT1, CAV1, ERBB2, MAPK1, CHEK1, AR
